Paper: PMC7265345 (part 2 of 9)
Source: Rummagene, which extracts columns of genes from supplementary tables. Genes are given as human symbols even where the study used another organism, and not in the table's order.

Column: 41598_2020_65638_MOESM5_ESM.xlsx-3_E2F2-Gene
Caption: Supplementary Table S5
Genes (1945): AAAS, AATF, ABCF1, ABHD12B, ABHD8, ABL1, ABTB1, ABTB3, ACADSB, ACAP3, ACBD6, ACD, ACLY, ACOT4, ACSF2, ACSL4, ACTL6A, ACTMAP, ACTR1B, ACTR5, ACTR8, ACY3, ADAMTS6, ADAMTS7, ADAT3, ADH6, ADNP, ADNP2, ADRB3, AFG2A, AFTPH, AGMAT, AHNAK2, AIFM3, AKAP11, AKNAD1, AKTIP, ALDH18A1, ALDH1B1, ALDH2, ALG11, ALG6, ALG9, ALKBH2, AMACR, AMH, AMIGO1, AMIGO3, AMMECR1, AMMECR1L, AMOTL2, ANGPTL2, ANK2, ANKLE1, ANKRD13B, ANKRD2, ANKRD29, ANKRD30B, ANKRD34C, ANKRD42, ANP32B, ANTXR1, ANXA11, ANXA3, ANXA4, ANXA7, AP2M1, AP3M1, AP4S1, APBB2, APEX1, APOBEC3B, ARF3, ARHGAP11A, ARHGAP11B, ARHGAP17, ARHGAP20, ARHGAP26, ARHGAP31, ARHGAP33, ARHGEF16, ARID1A, ARL1, ARL6, ARL6IP5, ARL6IP6, ARL8B, ARLN, ARPP19, ARRB1, ASB16, ASCL1, ASF1B, ASPM, ASXL1, ATAD2, ATAD2B, ATAD3A, ATAD5, ATF7IP, ATF7IP2, ATP1A1, ATP2B1, ATP2C1, ATP4A, ATP5MK, ATP6AP2, ATP6V0A2, ATP6V0D1, ATP6V1A, ATP6V1B1, ATP6V1B2, ATP6V1C1, ATP6V1D, ATP6V1E1, ATP6V1H, ATPAF1, ATRIP, ATXN2L, AUH, AURKA, AURKB, AXIN1, B3GNT2, B3GNT4, BANP, BARD1, BARHL1, BAZ1A, BBS7, BCAN, BCAP29, BCL2L11, BCL7A, BCO2, BCOR, BDNF, BEND3, BHLHE41, BIRC5, BLMH, BLOC1S2, BLTP3B, BMP1, BRCA1, BRCA2, BRD2, BRD3, BRIP1, BRIX1, BRME1, BRPF1, BSCL2, BSPRY, BTBD1, BTBD10, BUB1, BUB1B, BUB3, BUD13, BYSL, C14orf93, C16orf46, C17orf107, C18orf54, C19orf12, C1D, C1QL1, C1QL3, C1orf115, C1orf216, C21orf58, C2CD3, C2orf15, C2orf68, C4orf46, C5orf34, CA11, CA7, CAB39, CAB39L, CABLES2, CACNA1F, CACNB4, CAD, CADPS2, CALHM1, CALM1, CAMK1, CAMK2A, CAMK2G, CAMK2N1, CAMKK1, CAMTA2, CAPN5, CAPRIN2, CARHSP1, CASC3, CASK, CASP2, CAVIN4, CBLB, CBLL1, CBS, CBX1, CBX2, CBX5, CBX7, CBX8, CCBE1, CCDC137, CCDC138, CCDC14, CCDC142, CCDC15, CCDC150, CCDC18, CCDC28A, CCDC28B, CCDC69, CCDC77, CCDC92, CCDC97, CCHCR1, CCL2, CCNA2, CCNB1, CCNB2, CCND1, CCNDBP1, CCNE1, CCNE2, CCNF, CCNJ, CCNJL, CCNK, CCNO, CCPG1, CCT3, CCT5, CD101, CD177, CD244, CD47, CD59, CD99L2, CDC20, CDC23, CDC25A, CDC25B, CDC25C, CDC42SE2, CDC45, CDC6, CDC7, CDCA2, CDCA3, CDCA4, CDCA5, CDCA7, CDCA7L, CDCA8, CDH24, CDIN1, CDK1, CDK2, CDK4, CDK5RAP2, CDKAL1, CDKN2A, CDKN2C, CDKN3, CDR2L, CDS1, CDT1, CDYL, CENPA, CENPE, CENPF, CENPH, CENPI, CENPK, CENPL, CENPM, CENPN, CENPO, CENPP, CENPW, CEP135, CEP152, CEP192, CEP55, CEP57, CEP72, CEP78, CERT1, CFB, CH25H, CHAF1A, CHAF1B, CHCHD10, CHCHD7, CHD4, CHD7, CHEK1, CHEK2, CHERP, CHFR, CHIC1, CHM, CHMP4B, CHN1, CHP2, CHPT1, CHST1, CHTF18, CHURC1, CIDEA, CIMIP5, CIP2A, CISD1, CKAP2, CKAP2L, CKMT2, CKS1B, CKS2, CLDN15, CLDN16, CLEC4G, CLEC9A, CLIP4, CLRN3, CLSPN, CLTC, CLYBL, CMAS, CMTM1, CNGB1, CNOT10, CNOT3, CNOT6, CNTFR, CNTLN, CNTNAP1, CNTROB, COG4, COIL, COL23A1, COL9A1, COPG2, COPS7A, COQ10B, CORO1A, CORO1C, CPAP, CPEB1, CPEB2, CPNE2, CPNE8, CPNE9, CPSF1, CPSF3, CPSF6, CPSF7, CPXM1, CR2, CRB1, CREB3L4, CREBL2, CREG2, CRELD1, CRH, CRIM1, CRMP1, CRYGN, CRYZL1, CSE1L, CSNK1E, CSPG4, CSRP1, CSTF2, CTCF, CTDSP2, CTPS2, CTXN2, CUEDC1, CXCL14, CXXC1, CYB561, CYGB, CYLD, CYP11A1, CYP1B1, CYP27B1, CYP2C18, CYP46A1, CYP4F11, CYP4Z1, CYRIA, DARS2, DAXX, DBF4, DBF4B, DBN1, DBP, DBR1, DCAF12, DCAF13, DCAF15, DCAF16, DCAF4L2, DCAF6, DCAF7, DCHS1, DCLRE1B, DCP1A, DCPS, DCX, DDX11, DDX18, DDX31, DDX49, DDX52, DEFB131A, DEK, DEPDC1, DEPDC1B, DFFB, DGCR8, DGKE, DGKZ, DHFR, DHODH, DHRS12, DHX15, DHX34, DHX8, DHX9, DIAPH1, DIAPH3, DIPK2A, DKC1, DKK3, DLEU7, DLG2, DLG4, DLGAP5, DLL1, DLL3, DMKN, DNA2, DNAJA4, DNAJB14, DNAJB5, DNAJC12, DNAJC21, DNAJC27, DNAJC9, DNAL1, DNM1L, DNMT1, DNMT3B, DOLPP1, DONSON, DOT1L, DPF2, DPH2, DPM2, DPP3, DPYSL4, DRD5, DSCC1, DSEL, DSN1, DSTN, DTL, DTYMK, DUS3L, DUSP22, DUSP3, DVL2, DVL3, DYNC2I2, DYNLT3, E2F1, E2F2, E2F3, E2F7, E2F8, EBF3, EBF4, ECT2, EDARADD, EDC3, EEFSEC, EEPD1, EFNA2, EFNB1, EFR3A, EFS, EHMT1, EHMT2, EIF1AD, EIF2B1, EIF3B, EIF4A2, EIF4A3, EIF4E1B, EIF4E3, EIF4EBP1, ELAVL1, ELF2, ELMOD1, ELN, ELOA, EME1, ENDOD1, ENDOU, ENTPD3, ENTR1, EPB41, EPB41L1, EPB41L5, EPDR1, EPHA6, EPHB2, EPHB3, EPHX4, EPS15, ERC2, ERCC6L, ERI2, ERLEC1, ESCO2, ESPL1, ETS2, ETV1, EXO1, EXOSC10, EXOSC2, EXOSC9, EZH2, F2R, F8, FABP3, FADS2, FADS6, FAH, FAIM2, FAM110A, FAM110B, FAM111A, FAM111B, FAM131A, FAM153A, FAM174A, FAM174B, FAM193A, FAM76B, FAM78B, FAM81A, FANCA, FANCB, FANCC, FANCD2, FANCE, FANCG, FANCI, FANCM, FBL, FBN3, FBXL12, FBXL17, FBXO3, FBXO40, FBXO43, FBXO44, FBXO46, FBXO5, FBXO9, FBXW8, FEN1, FERMT1, FEV, FEZ2, FGD1, FGF1, FGF22, FGFBP3, FGFR1OP2, FHDC1, FHIP2A, FIBIN, FIGNL1, FIRRM, FKBP7, FKBP8, FLAD1, FLT3, FNBP1L, FNDC8, FOXD3, FOXM1, FOXN2, FOXN4, FPGS, FRMPD4, FSIP1, FSTL5, FUBP1, FUS, FYRD1, G3BP1, GAB1, GABARAPL1, GABPB1, GABRA6, GABRG3, GADD45G, GALNT11, GALNTL6, GART, GAS2L3, GATAD2A, GATAD2B, GBX2, GCC2, GCM1, GCNT4, GDA, GDE1, GEMIN4, GEMIN5, GEN1, GFER, GGH, GHITM, GINS1, GINS2, GINS3, GINS4, GJC1, GLCCI1, GLE1, GLIPR2, GLIS2, GLP2R, GLRX, GLS, GLS2, GLUL, GMEB1, GMNN, GMPS, GNAI3, GNB4, GNB5, GNG4, GNL2, GNL3L, GOLGA1, GOLGA6L1, GOLGA6L6, GOLM2, GOT1, GPC2, GPR143, GPR148, GPR161, GPR173, GPR52, GPR6, GPR78, GPSM1, GPSM2, GRB2, GSTM4, GSX1, GTF2IRD1, GTF2IRD2, GTF3C2, GTF3C5, GTSE1, GUCA1C, H1-10, H1-5, H2AC11, H2AC16, H2AC17, H2AX, H2AZ1, H2AZ2, H2BC17, H2BC9, H3-3A, H3C2, H3C3, H3C7, H4C1, HAND2, HAS1, HASPIN, HAUS1, HAUS3, HAUS5, HAUS6, HAUS8, HCFC1, HDAC2, HDGF, HDHD5, HDIP1, HEATR6, HEBP1, HELLS, HEPH, HES6, HIGD1A, HIP1, HIPK4, HIRIP3, HJURP, HK1, HMG20B, HMGB2, HMGB3, HMGN1, HMGN2, HMGXB4, HMMR, HNF4A, HNRNPA0, HNRNPA1, HNRNPA1L2, HNRNPA2B1, HNRNPA3, HNRNPAB, HNRNPD, HNRNPF, HNRNPH1, HNRNPH3, HNRNPK, HNRNPL, HNRNPM, HNRNPR, HNRNPU, HNRNPUL1, HOXA2, HOXC4, HOXD10, HOXD3, HOXD4, HOXD9, HP1BP3, HPCAL1, HPRT1, HROB, HS3ST4, HSBP1L1, HSD11B1, HSD11B2, HTR1E, HTR3A, HTR3B, HTR7, HUNK, ICAM4, IDH2, IDH3A, IDS, IGF2BP3, IGFBP6, IGFBPL1, IGSF9, IL12RB2, IL1A, IL20RB, IL34, ILF2, ILF3, IMPDH2, INAVA, INCENP, ING1, ING3, INHBC, INPP4A, INPP5F, INSM1, INTS15, INTS4, INTS5, INTS7, INTS8, INTS9, IP6K2, IPCEF1, IPO9, IQCJ, IQGAP2, IQGAP3, IQSEC2, IRAG2, IRF2BP2, IRX5, ISCU, ISG20L2, ISL2, ITFG1, ITM2B, ITPR1, ITPRIPL1, ITSN2, JAZF1, JPH1, JPT1, KALRN, KANK1, KARS1, KCNAB1, KCNAB2, KCNJ1, KCNMA1, KCNV1, KCTD15, KCTD21, KCTD5, KDM1A, KDM2B, KDM4A, KDM4B, KDM4D, KHDC4, KHDRBS1, KHSRP, KIAA0513, KIAA1217, KIAA1549, KIAA1958, KIF11, KIF12, KIF14, KIF15, KIF17, KIF18A, KIF18B, KIF20A, KIF20B, KIF22, KIF23, KIF24, KIF26A, KIF2C, KIF4A, KIF4B, KIFAP3, KIFC1, KL, KLF12, KLHDC1, KLHDC9, KLHL13, KLHL2, KLHL23, KLHL25, KLK10, KLK5, KNDC1, KNTC1, KPNA2, KPNB1, KRI1, KRT222, KRT3, KRT33B, KRT7, KRT81, KRT86, LAMB3, LAPTM4B, LARP6, LAS1L, LBH, LBR, LBX1, LCN15, LCORL, LDHD, LDLRAD3, LGALS8, LGI1, LHX1, LHX4, LHX5, LHX9, LIG1, LIG3, LIMA1, LIMD1, LIN9, LIPC, LMBRD1, LMNB1, LMNB2, LOXHD1, LPA, LPAR3, LPCAT4, LPO, LRCH3, LRFN4, LRP5, LRPAP1, LRRC1, LRRC2, LRRC43, LRRC45, LRRC59, LRRFIP1, LRRN1, LUC7L2, LUZP1, LYAR, LYNX1, LYSMD2, MACROH2A1, MAD1L1, MAD2L1, MAD2L2, MAGED4, MAGED4B, MAML1, MAML2, MAN1A1, MAP1LC3A, MAP2K1, MAP2K4, MAP7, MAP7D2, MAP9, MAPK3, MAPK7, MAPK9, MAPRE1, MAPRE3, MARCHF2, MARCHF9, MARCKS, MARCKSL1, MARS2, MAS1, MAST3, MASTL, MATN4, MAZ, MBD3, MBNL2, MBOAT7, MBTD1, MCFD2, MCHR2, MCM10, MCM2, MCM3, MCM4, MCM5, MCM6, MCM7, MCM8, MCPH1, MCTP1, MCTP2, MDC1, MDFI, MDH1, MED1, MED12, MED14, MED17, MED20, MED22, MED24, MED30, MEF2A, MEF2C, MELK, MEN1, MEPE, MEX3A, MEX3B, MEX3D, MFAP2, MFAP3L, MGST3, MICAL2, MIDN, MIIP, MINK1, MISO1, MKI67, MKRN3, MKS1, MLH1, MLXIPL, MMP15, MND1, MNX1, MOAP1, MORC2, MORC4, MORF4L1, MOV10L1, MPHOSPH9, MPP1, MPP7, MPPE1, MPZ, MPZL1, MRAS, MRO, MRPL35, MRTFB, MSH2, MSH5, MSH6, MSI1, MSL2, MTA2, MTBP, MTF2, MTMR10, MTSS1, MUTYH, MXD3, MXRA7, MYB, MYBL1, MYBL2, MYC, MYCN, MYH13, MYL2, MYO19, MYT1, N4BP2L1, NAA38, NAA40, NAGPA, NAIF1, NAP1L2, NAPB, NAPG, NASP, NBPF1, NCAPD2, NCAPD3, NCAPG, NCAPG2, NCAPH, NCBP1, NCDN, NCEH1, NCOA5, NCOA6, NCOA7, NDC80, NDE1, NDEL1, NDFIP1, NDFIP2, NDOR1, NDUFA5, NECAB1, NECAP1, NEDD1, NEIL3, NEK2, NES, NEU4, NEURL1B, NEUROD4, NFATC2IP, NFATC3, NFIB, NFIX, NGRN, NHLH1, NID1, NIPAL2, NIPAL3, NKAIN1, NKAPD1, NKD1, NKIRAS1, NKIRAS2, NLRP11, NME4, NME5, NOC2L, NOL11, NONO, NOP14, NOP2, NOP56, NOP58, NOTCH1, NOVA1, NPAS2, NPBWR1, NPTN, NR1D1, NR2C2AP, NR5A2, NRAP, NRAS, NRF1, NRIP3, NRM, NSD2, NSF, NT5DC1, NT5DC2, NUDT1, NUDT14, NUF2, NUP153, NUP155, NUP160, NUP188, NUP205, NUP210, NUP35, NUP62, NUP85, NUP93, NUSAP1, NVL, NWD1, NXN, OAF, OAT, OCIAD1, ODC1, ODF2, OGDHL, OIP5, OMP, ONECUT2, OPN4, OPRL1, OPRM1, OPTN, OR10G7, OR14I1, OR2B6, OR2T6, OR4N2, OR6A2, OSBPL1A, OSCP1, OSTF1, OXR1, OXSR1, P2RY2, P4HTM, PABPC3, PAFAH1B3, PAG1, PAH, PAK1, PAK6, PALB2, PAMR1, PAQR4, PARD6G, PARP1, PASK, PATL1, PATZ1, PAXIP1, PBK, PBRM1, PCBP4, PCDH9, PCDHB9, PCDHGC4, PCGF2, PCGF5, PCLAF, PCNA, PDCL, PDE1B, PDE4A, PDE7A, PDE9A, PDGFRA, PDHX, PDIK1L, PDK2, PDP1, PDXK, PEBP1, PELI3, PERP, PEX11B, PFAS, PFKM, PGBD1, PGD, PGM2L1, PHACTR4, PHC1, PHC2, PHETA1, PHF11, PHF19, PHF2, PHF21B, PHF6, PHF8, PHTF2, PHYHIP, PIAS4, PIF1, PIGB, PIGW, PIK3R2, PIM2, PIMREG, PINK1, PINX1, PIP4P2, PIP5K1B, PITPNA, PJA2, PKMYT1, PKN3, PLA2G5, PLCH1, PLD3, PLEKHG2, PLEKHH3, PLK1, PLK4, PLXNA3, PM20D2, PNKD, PNPLA5, POC1A, PODXL2, POGK, POGLUT2, POLA1, POLA2, POLD1, POLD2, POLD3, POLE, POLE2, POLG2, POLH, POLQ, POLR1B, POLR1E, POLR2D, POLR3D, POLR3E, POP1, POU4F2, PPCS, PPIP5K1, PPL, PPM1A, PPM1D, PPM1G, PPM1J, PPP1R10, PPP1R14B, PPP1R2, PPP1R3D, PPP1R7, PPP2R3B, PPP3CA, PPP3CB, PPP3R1, PPP4R1, PPP4R4, PRC1, PREPL, PRICKLE2, PRIM1, PRIM2, PRKACB, PRKAR1A, PRKCB, PRKCD, PRKD1, PRKDC, PRMT6, PRNP, PROKR2, PRPF3, PRPF38A, PRPF4, PRR11, PRR13, PRR14, PRR3, PRRC1, PRRT1, PRRT3, PRSS3, PSD4, PSEN2, PSKH1, PSMC3IP, PSMD11, PTBP1, PTCD1, PTER, PTK2B, PTK7, PTPRR, PTPRS, PTTG1, PUS3, PUS7, PYCR1, PYDC1, PYROXD1, QDPR, QRFP, QRICH1, QSER1, QSOX2, RAB11FIP1, RAB11FIP2, RAB11FIP5, RAB17, RAB36, RAB37, RAB40B, RAB4B, RAB6C, RAC3, RACGAP1, RAD18, RAD21, RAD51, RAD51AP1, RAD54B, RAD54L, RAF1, RAI14, RALB, RALY, RANBP1, RARA, RASGRF2, RASSF5, RAVER1, RBBP4, RBBP8, RBKS, RBL1, RBM10, RBM12, RBM12B, RBM14, RBM15, RBM15B, RBM22, RBM28, RBM4, RBM4B, RBM8A, RBMX, RBMXL1, RBP4, RCAN2, RCC1, RCC2, RCE1, RCOR2, RDH14, RDM1, RECQL4, REEP4, REEP5, RELA, REPIN1, RETREG2, REXO4, RFC2, RFC3, RFC4, RFC5, RFK, RFWD3, RGL1, RGPD4, RGS14, RGS20, RGS4, RHBDL3, RILP, RILPL2, RIN1, RIOK1, RIPOR2, RMI1, RNASEH2A, RNF11, RNF122, RNF144A, RNF170, RNF212, RNF26, RNF40, RNF6, RNPS1, RO60, RP2, RP9, RPA1, RPIA, RPS2, RPS6KA4, RPUSD1, RRM1, RRM2, RRM2B, RRP1B, RRP9, RSBN1L, RSPO3, RTKN2, RTN4, RTN4RL1, RUMY1, RUMY2, RUMY4, RUVBL1, RXFP1, RYR3, S100A13, S100PBP, S1PR2, SAAL1, SAC3D1, SACK1D, SACM1L, SALL3, SAMD1, SAP130, SARM1, SASS6, SBK1, SCARF2, SCG5, SCLT1, SCLY, SCML2, SCN1B, SCN2B, SCOC, SCRIB, SCRT2, SDC4, SDR16C5, SEC61A1, SEC62, SELE, SEMA4A, SEMA5B, SEMA6C, SENP1, SEPHS1, SERINC1, SERINC2, SERINC3, SERPINA10, SERPINI1, SESN1, SET, SETD3, SETD5, SETDB1, SETDB2, SF1, SF3A2, SF3A3, SF3B3, SF3B4, SFMBT1, SFPQ, SFT2D3, SGPP1, SGTA, SGTB, SH2B2, SH3BP4, SH3RF2, SHCBP1, SHD, SHMT2, SHOC2, SIAH1, SIGIRR, SIGMAR1, SIKE1, SIM2, SINHCAF, SIRPA, SIRPB1, SIRT5, SIX1, SKA1, SKA2, SKA3, SKP1, SKP2, SLC13A2, SLC16A11, SLC18A3, SLC19A1, SLC1A2, SLC22A10, SLC22A8, SLC22A9, SLC25A10, SLC25A12, SLC25A13, SLC26A4, SLC26A8, SLC2A4, SLC35A4, SLC35B1, SLC38A12, SLC39A12, SLC39A6, SLC39A7, SLC3A1, SLC46A2, SLC4A10, SLC4A1AP, SLC67A2, SLC6A5, SLC9A2, SLC9A6, SLCO4C1, SLCO5A1, SLFNL1, SMAD4, SMAD5, SMARCA4, SMARCAD1, SMARCB1, SMARCC1, SMARCD1, SMARCE1, SMC1A, SMC2, SMC3, SMC4, SMC6, SMIM43, SMPD4, SMPX, SNAI3, SNAPC5, SNCA, SNCAIP, SNCG, SNPH, SNRNP200, SNRNP40, SNRPA, SNRPN, SNX21, SOD1, SOX11, SOX12, SOX2, SOX4, SOX6, SOX8, SP4, SPAG5, SPC24, SPC25, SPEF1, SPIN4, SPINDOC, SPINT2, SPNS1, SPOCK2, SPRYD3, SPSB4, SRBD1, SRGAP1, SRM, SRPK1, SRRM5, SRRT, SSRP1, SSTR4, SSX2IP, ST6GALNAC6, ST8SIA2, STAR, STAT4, STEAP2, STIL, STK38, STN1, STOM, STOML1, STS, STT3A, STX10, STX3, STX7, STXBP4, SUCLA2, SULT1A1, SUV39H1, SUV39H2, SUZ12, SYCE1, SYCE2, SYNCRIP, SYNE2, SYNJ1, SYNPO2, SYT10, SYT12, SYTL2, TACC1, TACC3, TACR2, TAF2, TAF4, TAF5, TAF5L, TAMALIN, TANC1, TARDBP, TARS1, TASP1, TBK1, TCEAL1, TCF12, TCF19, TCF3, TCF4, TCF7L1, TDP1, TEDC1, TEDC2, TEF, TET1, TET2, TEX10, TEX2, TFAP2A, TFAP4, TFDP2, TGS1, THEMIS, THOC6, THRB, TIA1, TIGD1, TIGD5, TIMELESS, TJAP1, TK1, TLCD4, TLE3, TLX1, TM2D3, TM6SF1, TMBIM1, TMEM131L, TMEM201, TMEM39B, TMEM79, TMEM97, TMPO, TMSB15A, TMSB15B, TMT1A, TNFSF12, TNFSF13, TNIP3, TNRC18, TOLLIP, TOP2A, TOP2B, TOP3A, TOP3B, TOPBP1, TOX3, TP53, TP53INP1, TP73, TPH2, TPRG1L, TPX2, TRA2B, TRAF2, TRAF4, TRAF7, TRAFD1, TRAIP, TRIM16, TRIM23, TRIM24, TRIM26, TRIM27, TRIM28, TRIM45, TRIM62, TRIP13, TROAP, TRPM2, TRPM3, TSEN54, TSPAN1, TSPAN16, TSPAN18, TSPAN19, TSPYL1, TSPYL5, TSTD2, TTC22, TTC28, TTC31, TTC39A, TTF1, TTF2, TTK, TUBA4A, TUBB, TUBG1, TUT1, TUT4, TYMS, TYRP1, U2AF1, U2AF2, UBAP2, UBAP2L, UBE2B, UBE2C, UBE2I, UBE2K, UBE2R2, UBE2S, UBE2T, UBFD1, UBIAD1, UBTD2, UCK2, UCN3, UGDH, UGP2, UHRF1, UIMC1, UMPS, UNCX, UNK, UPP2, UQCRB, URB2, USP1, USP13, USP21, USP25, USP28, USP3, USP37, USP42, USP49, USP53, UTP20, VAMP4, VANGL2, VAPB, VARS1, VASH2, VAX2, VCAN, VDAC1, VEZF1, VIRMA, VPS37B, VRK1, VTCN1, VTI1B, WBP2, WDHD1, WDR18, WDR3, WDR4, WDR46, WDR5, WDR6, WDR62, WDR7, WDR76, WDR77, WEE1, WRAP53, WRN, XKR5, XPO5, XRCC2, XRCC3, XRCC5, XRN2, YBX1, YPEL2, YPEL5, YTHDF2, YWHAB, YWHAH, YWHAZ, ZBED4, ZBTB10, ZBTB12, ZBTB17, ZBTB2, ZBTB20, ZBTB26, ZBTB35, ZBTB38, ZBTB39, ZBTB5, ZBTB7A, ZBTB8A, ZBTB8B, ZBTB9, ZC3H18, ZC3H3, ZC3H4, ZC4H2, ZCCHC14, ZEB1, ZFAT, ZFP37, ZFP62, ZFTA, ZFYVE21, ZFYVE28, ZIK1, ZKSCAN2, ZKSCAN4, ZKSCAN5, ZMYM1, ZMYND12, ZMYND19, ZNF100, ZNF107, ZNF146, ZNF16, ZNF184, ZNF2, ZNF200, ZNF202, ZNF205, ZNF207, ZNF212, ZNF213, ZNF22, ZNF232, ZNF250, ZNF253, ZNF260, ZNF274, ZNF282, ZNF286A, ZNF3, ZNF300, ZNF311, ZNF326, ZNF34, ZNF346, ZNF362, ZNF365, ZNF367, ZNF384, ZNF398, ZNF43, ZNF431, ZNF462, ZNF473, ZNF48, ZNF480, ZNF486, ZNF491, ZNF496, ZNF501, ZNF532, ZNF541, ZNF548, ZNF551, ZNF559, ZNF572, ZNF598, ZNF599, ZNF608, ZNF620, ZNF625, ZNF646, ZNF668, ZNF670, ZNF672, ZNF682, ZNF687, ZNF704, ZNF706, ZNF71, ZNF711, ZNF738, ZNF74, ZNF764, ZNF766, ZNF77, ZNF775, ZNF821, ZNF831, ZNF85, ZNF878, ZNF90, ZNF92, ZNF93, ZSCAN16, ZSCAN21, ZSCAN22, ZSWIM4, ZW10, ZWILCH, ZWINT
